Gene lists read by software from the paper's tables and supplementary files (Rummagene). Names were converted to human gene symbols, whatever the organism studied; row order is not kept.

Genes (9): MT-ND1 MT-CO1 MT-ND2 MT-ND4L L1CAM GAPDH MIGA2 MT-ATP8 MT-CO3
Column: 41514_2025_259_MOESM1_ESM.pdf-3-Unnamed_1

Genes (303): ADSS1 SPINK5 TRIM2 EPHA7 SFMBT2 PAPLN AMOT ZNF253 VPS13A POU6F2 ATP10A LEPR ZNF713 ATM ANKRD26 CD302 KCNJ2 LSM8 CSPP1 ZNF608 CADM1 HMMR TRPV4 ZFP14 PADI2 CEP350 FANCM ATP5MK KIF27 AKAP9 MT-CO3 CAMK2B ETFRF1 KRT19 MLLT3 COL8A1 DPY19L3 SUSD2 DOCK10 RPS27 SYCP2 ZNF429 UGT1A6 SYTL2 ZNF563 COX7C PLAG1 RASSF9 PPM1L SCHIP1 POU5F2 ZNF285 KCTD16 MAML2 PADI3 DMRTA1 NGFR ZNF14 FRK MT-ND5 SLITRK5 EAF2 MT-CO2 ANKRD36B ACTR3C MT-ND3 RRM2B ABRAXAS1 ITGB3BP CYP39A1 SLC2A10 CXADR TCP11L2 SUCO HPGD IFTAP DISP1 BLTP1 TENT5C TSC22D3 ZNF334 PFDN4 MIPOL1 TMTC3 ZNF484 RAD51AP1 TMT1A PRKG2 PLCB1 SLC25A27 TBX2 C1QL3 CFAP44 ZNF10 TTC14 DNAJB14 TP53INP1 PLSCR4 SAMTOR WNT3A LCA5 EDIL3 ZNF605 ZNF682 MT-ND4L TFPI SYT12 CFH GASK1B MNS1 NMRK1 BGN ETV1 ZNF433 ANKRD22 H2BC12L FAM161A MT-ATP8 FAM47E ZNF443 ESF1 CXXC5 PDE5A LMBRD2 ZNF20 ADAM22 WNT5A FAM227A ZNF678 LIFR CEP162 SCNN1B LASP1NB ISY1-RAB43 MT-CO1 ZFP37 ZBTB16 ZNF606 ASPN DPYSL4 GPR155 RGPD8 ZNF658 PLXDC2 TMEM37 DZIP3 CEP85L SCNN1G C21orf91 ZNF709 RBIS ZNF138 SLC16A7 TGFB2 ZNF415 MT-ND1 ARID4A CAMK4 SEM1 KRT15 CEP70 RORA ATP7A CDRT4 UTRN ZNF107 ZNF350 KIAA0825 TFCP2L1 TBC1D32 CORO7-PAM16 C5 ZNF260 ANKRD36C ZNF546 ZMAT3 SLCO2A1 NDUFB1 KCNJ13 ZNF273 MAN1C1 ZNF724 FBXO48 CACNB4 ZNF248 TRIQK ZC3H6 PET100 ZNF654 MAP2K6 PLIN4 MT-ND6 FAT4 MAF ZNF112 RGCC TMEM61 MARCHF1 COX7B KLF15 DST SALL4 ALDH1L1 FKBP7 CARF KBTBD3 CEP126 VAV3 TP73 H2AC15 KRCC1 SOX6 MT-ND2 LYST TIMP4 RMDN2 ZSCAN31 PGAP1 ECM2 MT-ATP6 PROCA1 LPAR6 PIBF1 VPS13C VANGL2 ZNF681 LGR6 CCDC144A ING2 DCUN1D4 TSLP RPL31 SPTSSB AGR2 CHGB MANEA ZNF292 C1QTNF5 NDUFA1 BMP7 CCDC102B SCAND3 MT-CYB CFAP70 GLCCI1 CLHC1 FKBP2 ARRDC3 CETN3 ZNF836 ARHGAP5 CNTNAP2 LSM5 SLC7A11 ZNF91 ZNF280D ZNF214 RNF150 GRIK2 ZNF117 DEPTOR HACD4 TMEM106B RPL34 OGN COL4A4 TGIF2-RAB5IF RAB30 ATP8A1 DNAH5 CEP290 SEMA6B GPC4 GOLGA6L10 NEBL MT-ND4 ZC2HC1A TPRG1 UGT1A7 ZNF43 ZBTB41 SULT1E1 CLGN ZNF396 NBEA PDK4 SULF1 COL26A1 SESN3 C12orf60 RPS27L DEMA1 GNG11 SEPTIN1 GRAMD1C MND1 MYZAP CLEC2D ERV3-1 TAS2R4 SPATA6 CEP152 PDE3B
Column: 41514_2025_259_MOESM2_ESM.xlsx-UP_stiff_vs_native-Supplementary_data_1_DEGs_in_Wt-acini_in_stiff-BM_versus_native-BM

Genes (292): LOC102723553 CEP162 ZNF836 SULF1 CSPP1 MLLT3 ZNF709 ZNF724 UGT1A6 CAMK4 ZNF273 EDIL3 CEP85L FAM227A ZNF14 UGT1A7 FRK UTRN ZNF248 VPS13A RNF150 DNAH5 AGR2 BLTP1 LMBRD2 CORO7-PAM16 CARF AKAP9 GRAMD1C MAF MAML2 VAV3 TBC1D32 FANCM TAS2R4 LGR6 PAPLN ATP10A CYP39A1 ZNF396 WNT5A SCHIP1 ZNF107 SALL4 PLXDC2 ZNF443 ZNF10 CEP152 EPHA7 SLITRK5 KCNJ13 ANKRD36C ADAM22 DEPTOR POU6F2 LSM5 PDK4 MND1 ATP5MK ACTR3C ZNF682 KLF15 PROCA1 TFPI CXXC5 COX7B H2BC12L NMRK1 RGPD8 CFH ZNF260 ZBTB41 NBEA SPINK5 ALDH1L1 ZNF91 CADM1 ZNF713 CDRT4 GPR155 TP73 ZNF138 C21orf91 SCNN1B NDUFA1 MIPOL1 ZNF433 DPYSL4 ATM IFTAP GOLGA6L10 ARHGAP11B ZNF608 SLC25A27 COX7C DMRTA1 ZNF658 PPM1L MAP2K6 ERV3-1 TIMP4 NPIPA6 TMTC3 NDUFB1 DISP1 PET100 RPS27L ZNF214 EAF2 DPY19L3 ZNF112 TSLP ZNF429 ISY1-RAB43 C1QL3 FAM161A ZNF292 PADI2 TRPV4 TTC14 C12orf60 PLCB1 ATP8A1 CFAP70 ZNF563 RPL34 ZNF415 SUSD2 KCNJ2 FKBP7 MANEA WNT3A GLCCI1 CHGB SLCO2A1 PADI3 HMMR DOCK10 CFAP44 RAD51AP1 TSC22D3 SUCO COL8A1 H2AC15 SEMA6B RORA DEMA1 SOX6 ZNF285 DZIP3 CETN3 CACNB4 ZNF546 ADSS1 KBTBD3 MNS1 FKBP2 ZNF484 PDE3B MAN1C1 TMEM61 CEP126 TRIQK PFDN4 TCP11L2 SLC16A7 ZNF253 ARHGAP5 GPC4 BMP7 CXADR CLGN LIFR DCUN1D4 SYTL2 PLSCR4 BGN LSM8 POU5F2 ZSCAN31 LCA5 PLIN4 RRM2B FAM47E SYT12 CAMK2B TGIF2-RAB5IF VANGL2 SAMTOR PRKG2 KIF27 LPAR6 ANKRD36B TBX2 CLHC1 KCTD16 ZFP37 SPTSSB CLEC2D PLAG1 SCNN1G ECM2 ASPN RAB30 ABRAXAS1 SLC2A10 SLC7A11 ZBTB16 LEPR SFMBT2 KIAA0825 ZNF20 RPL31 ZNF350 VPS13C DST ANKRD26 COL4A4 GNG11 C1QTNF5 PDE5A RPS27 ZNF605 ETV1 TMT1A SYCP2 TPRG1 CNTNAP2 NEBL FAT4 CEP70 TENT5C GASK1B SPATA6 SULT1E1 ARRDC3 RBIS SCAND3 ZC3H6 MYZAP SEPTIN1 COL26A1 ZMAT3 OGN KRT19 TP53INP1 LYST MARCHF1 PGAP1 ZNF678 ZNF606 RASSF9 RMDN2 ESF1 ATP7A ARID4A HACD4 TMEM37 ZNF280D ZNF654 ZFP14 CCDC102B ZNF681 ZNF43 FBXO48 ZC2HC1A AMOT LASP1NB HPGD CEP350 ING2 TMEM106B CCDC144A TGFB2 C5 DNAJB14 NGFR CEP290 PIBF1 KRT15 ETFRF1 CD302 KRCC1 RGCC SEM1 GRIK2 SESN3 ZNF334 ANKRD22 ITGB3BP TFCP2L1 TRIM2
Column: 41514_2025_259_MOESM2_ESM.xlsx-UP_stiff_vs_native-Unnamed_1

Genes (133): IGFBP3 KRT6C SNAI1 KLF7 MX2 SDCBP2 EHF ID1 SULT2B1 TGFA CXCL3 SH2D5 NCF2 RAPGEF3 RGS16 GRAMD1B TBXA2R MMP1 PI3 MRGPRX3 CDC42EP2 TMEM171 KBTBD11 PTHLH DDN BIK FOXD1 GOLGA7B FZD8 PPP2R2C PRR9 A2ML1 FOSB MYO7B PLCB2 BIVM-ERCC5 KLK10 SEMA7A KIF12 NPR1 RABL2A KRT6A C4orf36 KRT81 IGFL1 CMPK2 OVOL1 TNFAIP3 SPRR2D IRF9 IL1B KANK4 G0S2 GJB3 CRCT1 DUSP4 PRRX2 MSX2 KRT75 MSX1 ATAD3B NRIP3 OSBP2 FST CALML5 SH2D2A CSF3 NAV3 SNCB LCE3D ID4 KRT6B CARMIL2 MAFF GPR156 CCDC86 MAPK8IP2 NPIPA9 SLPI NOS3 NDUFC2-KCTD14 ID2 H3C4 PTGES IL24 SPRR1B MUC16 ZNF365 PRSS3 HEPHL1 INSYN2B SPHK1 FOXF2 ZBED2 ODC1 TMEM45B FOSL1 OAS1 FZD9 DLX2 MMP3 ALPP CXCL1 IVL DHRS2 HES5 TGM1 DUSP5 MX1 LGALS7B CYP24A1 SLC16A2 DUSP2 EFR3B HS3ST2 FRMD3 CSF2 INSC SERPINB2 SMTN FAM89A ZNF320 CXCL8 IL32 FOXC2 ECM1 HSH2D NIPAL4 ESM1 CXCL2 IL6 IFI6 IL11
Column: 41514_2025_259_MOESM2_ESM.xlsx-DN_stiff_vs_native-Supplementary_data_1_DEGs_in_Wt-acini_in_stiff-BM_versus_native-BM; 41514_2025_259_MOESM2_ESM.xlsx-DN_stiff_vs_native-Unnamed_1

Genes (809): GP1BA ZNF273 PPIL6 SLC51A STOX1 ENPP4 MAPK10 LZTS1 RPS6KA5 TFPI GIMAP2 NCOA7 CMKLR2 CCP110 SCAI RGS5 BCLAF3 VPS13A NKPD1 ZNF780A FAXDC2 SLC9A9 CD109 SNX16 MPHOSPH9 SORBS2 AKAP19 MBNL3 CLGN ZNF441 RAB33B LCA5 HLTF BGN KLHL13 TUT4 TRIM2 RAB30 MT-ND3 ZNF415 GNG2 ZNF546 STOX2 REEP1 SPTSSB ZNF225 SNX13 PGAP1 SCNN1G ZDHHC11B FAM8A1 SYNM ADRA2B ZNF141 CYP1B1 CLK4 AXIN2 IFIT2 CLU SERPINI1 MCOLN3 TENT5A GASK1B ATM ST6GALNAC2 SSBP2 PLCE1 FRK FAABTP MTUS1 LYST INTU ZNF891 CDKN2C ZFP14 LMBRD2 LNPK CACNB2 ZNF518A MYB SLC44A5 CCDC126 ZNF467 GADD45G HS3ST6 MGAT4A ZBTB33 C21orf91 ZNF260 CNTF KIT LRRIQ1 ATF2 EDIL3 TET2 DNAJC27 USP37 AKAP9 KLHDC8B ZSCAN23 MEF2A TMEM178B TPPP3 ZNF738 DCUN1D1 ZNF84 ULK1 MXRA5 SETDB2 IL6ST GBP6 OLFML2A SH3GL3 DEPTOR ZNF12 FILIP1L POLI CEP70 MT-ATP6 PLB1 FSD2 SPACA6 TSLP LCORL ANKRD49 KRCC1 ARID4A OXR1 CCDC82 WNT6 CEP162 ZNF644 ZNF345 LNX1 HSPA13 TMEM117 PELI2 KLHL15 NCOA2 ZNF709 ZNF420 BBOX1 FOXO6 ZNF654 IL6R TLK1 NMRK1 LCA5L ZSCAN31 ERMAP ACADSB PALMD PRTG TIGD7 ZNF117 SLC27A2 RASD2 ABRAXAS1 CPLANE1 PRRG4 CHIC1 TWSG1 ADAM21 CSRNP3 ARHGAP5 MLXIPL RGMA ZNF763 PRSS22 UQCRHL TMEM123 CPAMD8 TP53INP1 HOOK1 TPPP DENND4C CXADR YPEL2 ZNF91 MATN2 CADM2 SULF1 SALL2 RNF152 MACROD2 CDK1 TCEANC WNT3A FAM47E PIK3IP1 LYSMD3 TMEM65 C5 TRMT9B GLCCI1 PPFIBP2 RBBP8NL PRSS12 CASTOR1 TMEM67 TMEM170B CCPG1 CD164 SLF1 RESF1 CGGBP1 ZNF774 MEIS1 TLR1 SGO2 GLCE ATP8A1 BFSP1 KANSL1L SC5D GABPA DBP RHOU AKR1C3 ETFRF1 MIER1 CDC50A KLF9 NR1D2 MBNL2 CFAP44 RTKN2 PDIK1L ZNF736 CDKN1C THRB ETAA1 BHLHE41 RBP1 CST6 RNF150 DCLRE1A VPS13C KLHDC1 ZNF879 NDUFA5 SESN3 SLC2A12 PDE5A CTSK HINT3 BEND6 COBLL1 SSX2IP MTTP TMEM161B CYP39A1 POGLUT3 SLC35A3 CADM1 TTC3 CCDC144A PRODH SEMA3C ZNF20 CHRM3 ERV3-1 IDH1 ZMYM2 PROS1 CCNE2 LRP1 CKAP2 EEIG1 HS2ST1 NRG4 TRPV6 ATP8B1 NINJ1 CEL ZNF484 SEL1L LEPR KRABD2 ZNF713 SNRNP48 TLCD4 CSPG4 FMO5 FNIP1 ZBTB41 ZBTB16 ZNF181 DMXL2 ERBIN GCLC RASSF9 TTC33 DPY19L4 PIGK ALDH3A1 ANK3 SLC26A2 NUCB2 ZNF254 UGT1A3 MRPL1 SCNN1B MYSM1 DCP2 ECM2 ANKRD65 PIK3R1 VAMP1 TCF4 ABCD3 CYP1A1 PARP14 KCNJ2 IFIT3 PCMTD1 APCDD1 EFCAB13 ATOSA TRIM52 RHBDL1 ZNF280D CPE CREBRF PAIP2B SDK2 EID3 IGFBP5 EPHB6 KLF15 NEBL UBE2W CEP295 P2RX7 SCOC CYRIA SLC2A5 USP2 VAV3 APPBP2 PRIMA1 NOTCH1 PAPLN HERC5 PPM1E PLEKHA1 MPP7 TRPM7 TNS1 BLTP1 AP5M1 ZFP37 CCDC186 CHD9 DNAJB14 USH1G SOX2 UBL3 KIAA1328 EXOC6 DSC2 APH1B TTC39B CCDC7 ATP7A EFHD1 ZNF292 CCDC102B KCNAB1 DZIP3 PRR15L CD164L2 CDKL3 ZDBF2 ACP3 PCSK1 GPR135 PCYOX1 ZNF678 PABIR3 WNT5A ZNF396 MT-ATP8 RAB27B APLF DCUN1D4 BRCA2 FAM13A EXPH5 ARID5B FZD6 ZNF277 SOWAHA GJA9 NPTXR COPS2 TCP11L2 MOB1B SLC7A4 MAF TRIM22 GAS1 LNPEP GULP1 PTEN TMEM106B FAM161A EFCAB6 AGR2 WNT5B TSPAN11 GNA13 SLC2A4 CEP44 FAM76B ZNF566 ELMOD2 PRKG2 JAK2 TP73 PTAR1 TRIM6 MT-CO2 RCOR3 C1QTNF5 TJP3 TIA1 CRISPLD1 DDX60 RNF128 DLX3 XRN1 RADX RAD51AP1 FAM227B EPHA7 ZNF100 C4orf33 SCPEP1 IFIT1 PLIN4 ZNF226 NUDT13 TMEM135 TTC14 KANTR RHOT1 CCDC171 ITGB3BP ZNF248 NXT2 ZNF563 KCTD16 ALG10B S1PR5 LMAN1 ZNF107 TBL1XR1 CNOT6L DST ABCA5 COL6A6 MT-ND5 DNAJC28 ATXN3 PLXDC2 ZMAT3 MEIOC REL TSC22D3 SPPL2A POU2F3 FOXN3 GCNT4 PTCHD4 HSPA4L MEGF9 MYBL1 SYNE1 MT-ND4 TMX3 BAZ2B NIPAL2 SOX6 PDCD4 BTBD8 GK SERPINA3 THAP9 ZNF214 TRIL HOXD9 ATRX MIER3 SCN8A SELENBP1 CFAP70 CASD1 SHOC2 DUSP19 TBXAS1 ANKRD36C PLCB1 MANEA PDE8B FBXO32 ZNF354C RASGEF1B SLF2 MT-ND6 FSBP ZNF571 ZYG11B FAT2 GHR LMO1 CEP350 GMFB GPR68 CRYAB PLSCR4 ZNF43 FZD10 ZNF431 APOL6 MARCHF1 WASHC4 WDR72 FAM228B CACNB4 CAPS2 MT-CYB ZNF883 BCL2L11 DOCK11 SNX14 STK32A PDK3 NBEA SUCO ZNF429 RORA IGIP ITGB8 SWT1 PSAPL1 LIN9 UGT1A7 NYNRIN SAMD13 RNASE4 CILK1 ZC2HC1A CTDSPL2 DNM3 ZNF606 ZNF138 ANKRD44 DNAH1 ARL6 ATP10A PHTF2 KLHL41 HOXD10 SEMA6D PDGFC RGPD8 BNIP2 LASP1NB MLLT3 PLEKHF2 ZBTB10 KRT19 PPM1L PKDREJ TBC1D8B BMPR2 BMF CD302 STYX AKAP5 BMP7 SKIDA1 SYT12 ALDH6A1 TLR6 PTPN4 AKAP7 GABARAPL1 CD58 CLEC2D CXXC5 RCSD1 GPNMB MME STX17 LAMP2 MT-ND2 SYCP2 CFH OGN ERO1B ZDHHC17 FANCM ERAP2 TRPV4 MT-ND1 PIK3R3 ANKRD26 SORT1 ZNF436 SLC7A11 ZNF519 ARHGAP28 SH2D3C SAMD5 TMED7 BLTP3B KAT2B GBP1 DNAH6 IKZF2 LXN RRM2B EPCIP ARL5B SLCO2A1 RBM43 ZNF658 ALDH3B2 AK3 TLR3 CPEB3 ZNF680 ZNF148 HPGD FAM169A ANOS1 LSM8 SPEF2 ARRDC3 TGFB2 ZNF608 ZNF10 SLC30A2 VPS37D TOP2A MAFB C1R STON1 PPP1CB CRYBG3 CEP112 RSAD2 LIFR CERS6 ILDR1 CDNF ITGA9 CACNA1G TMTC3 C6orf163 MAP2K6 CREG1 ACBD7 ALDH1L1 DEPDC1 CUL5 RETREG1 SLC25A40 UGGT2 LPAR6 CYP4X1 FRRS1 ITGAV PPP1R3C C5AR1 FOXN1 SESN1 LFNG SOS1 TMT1A ZC3H6 RMI1 ARB2A TNFSF10 CEP126 ERI2 POT1 KLHL24 TMCC2 ANKMY2 ASPM PIK3C2B SENP7 RAD9B AMOT NECTIN4 GMCL1 ANGPTL2 THAP2 PUS10 SERPINB13 ABCC6 ZDHHC20 SYTL2 TBC1D32 ZGRF1 TFCP2L1 GRAMD1C AGL NREP TSHZ2 CHADL PBX1 KIAA0825 GRIN3A CAMK2B LRRCC1 ZNF184 ENPP5 SCHIP1 BBIP1 TENT5C CAMK4 PDE4D SAMTOR DAAM1 LMX1B SLC38A4 CPD NEK2 MAP3K2 ZHX1 FGFR3 MAP2 RALGPS1 HSPB8 SEPTIN4 GSDMB SMIM14 STAG2 KRT15 ZNF440 XKRX ADAM22 MT-ND4L TXNDC16 BCL11A FIBIN GAS2L3 HSD17B11 ADSS1 TEX9 ARAP2 DMXL1 EPHX1 ITFG1 ZFP82 ADD3 SCAND3 PDK4 TRIQK WNT4 STXBP3 NPIPB9 G2E3 BMI1 CDK19 EPS8 KBTBD3 CCDC146 ZNF596 INKA2 MIB1 SERPINF2 ATP11B ZNF708 PJA2 FSD1L DMRTA1 SCN4B KPNA5 STXBP4 FGF1 LOX VIPR1 ZBED8 NEURL1B KLHL4 GPR155 LYNX1 GTF2IRD2 GGT6 CNTNAP2 DNAJB4 MAN1A1 HMMR MTERF2 FBLN2 DENND2A CCDC14 ZFYVE16 ZNF461 ARHGEF37 UGT1A6 VANGL2 DMGDH NPNT
Column: 41514_2025_259_MOESM4_ESM.xlsx-UP_stiff_vs_native-Supplemantary_data_3_DEGs_in_Ctrl-acini_in_stiff-BM_versus_native-BM

Genes (798): NPTXR PDK3 SOX2 SORBS2 TXNDC16 KRCC1 HPGD RCSD1 TSPAN11 FOXN3 LNPEP FMO5 CFAP70 ATP8B1 GK LEPR ZBTB10 DEPTOR SERPINI1 XKRX ZNF519 PLCB1 TRIM22 IDH1 PBX1 DCUN1D4 REL TMEM67 TLR6 ILDR1 ZNF736 ZNF226 RAB33B CEP70 TIA1 ZNF248 GLCCI1 PDIK1L FOXO6 TRIM2 TUT4 APH1B UBL3 TTC39B TTC14 RGPD8 CCP110 S1PR5 MYB GPR135 VANGL2 ZNF181 ACADSB HERC5 ARAP2 BCLAF3 PTCHD4 ZC2HC1A APOL6 FOXN1 ADAM21 OXR1 WNT6 DZIP3 NYNRIN SOX6 CHIC1 PCMTD1 ZNF431 DNM3 STXBP3 CYP4X1 ANKRD44 ZNF566 CCDC14 LOC102724200 DNAH6 FAM8A1 BTBD8 NECTIN4 DEPDC1 ZFP14 HS2ST1 ZNF429 STON1 THAP9 VPS13C BNIP2 LRRCC1 BBIP1 RETREG1 SLC26A2 C4orf33 ANKRD26 TPPP ZSCAN23 PJA2 SULF1 TSLP LMBRD2 GRAMD1C CTSK ITGB8 KIAA1328 JAK2 SUCO CNTF ZNF20 CXXC5 PAPLN KAT2B ABCC6 FAM76B NCOA7 ANOS1 REEP1 BMI1 TTC33 KANSL1L HLTF SETDB2 MRPL1 SNX14 ZNF415 SLC2A5 LNX1 KCNAB1 SENP7 MCOLN3 ACP3 CHADL ALDH6A1 LCA5 PPP1CB CEP112 SDK2 DMGDH ZNF12 CD164L2 AK3 TMEM106B BBOX1 GRIN3A ZNF436 PHTF2 TFCP2L1 PDE4D KLHL13 EPCIP ZNF254 NUDT13 TMEM117 SH3GL3 CDC50A TNS1 BHLHE41 BMF ZNF484 CLU RBBP8NL HSPB8 SLC44A5 RASGEF1B WNT5B MBNL3 ZNF396 TP53INP1 SLC25A40 RAD51AP1 CADM1 TMEM135 PDE8B KRT19 NEK2 CRYAB SC5D PPIL6 TPPP3 ZNF440 LMAN1 UQCRHL SAMD5 KBTBD3 ENPP4 SLCO2A1 EFCAB13 RGS5 GAS1 ZNF260 CXADR LYSMD3 GBP6 LRP1 CADM2 GABARAPL1 ZNF678 MXRA5 TET2 ZFYVE16 WNT4 ERI2 CCDC186 GCNT4 CCPG1 NREP GGT6 EFHD1 IL6ST NEBL SH2D3C RTKN2 BLTP1 SCAND3 SKIDA1 MTTP ATP8A1 MAP2K6 SOWAHA SLC51A POU2F3 UGT1A6 CDK1 MAP3K2 EXPH5 DENND4C PIK3R3 SELENBP1 EPHA7 SPPL2A ZHX1 ZNF891 HS3ST6 DST SLF1 SCNN1G SLC35A3 AGL SERPINF2 ATP11B PROS1 ZYG11B MAN1A1 TMEM170B STK32A CCNE2 ARHGAP28 DPY19L4 OLFML2A RNASE4 ARID4A GPNMB FSD2 CST6 MAPK10 ATF2 DUSP19 PLIN4 CNTNAP2 PRODH FAM227B HOXD10 TRIM6 ABCD3 SAMTOR RASD2 PLEKHA1 CPE CACNB2 PLSCR4 GJA9 ALDH3B2 ZNF141 SEPTIN4 ABRAXAS1 CD164 CRISPLD1 CKAP2 ZFP37 KIT ALDH1L1 BMP7 FAM169A ZMAT3 ANGPTL2 LMX1B ATXN3 TENT5C HSPA4L APLF SWT1 EFCAB6 CDNF MAF RALGPS1 SCN4B SLC7A4 SMIM14 LNPK LIFR MTUS1 CCDC102B SEMA6D SYT15B USH1G ACBD7 RAD9B ITGAV ZNF596 ZNF354C BAZ2B GABPA ZNF277 ZNF763 PRKG2 PRRG4 SESN3 CCDC171 MIER3 CD302 DOCK11 CCDC146 CFH SPTSSB CERS6 ARRDC3 ZMYM2 RBM43 ZNF563 MAFB C6orf163 GTF2IRD2 LASP1NB ATOSA PELI2 FAXDC2 CAPS2 LIN9 SLC2A12 LPAR6 GAS2L3 MIB1 RMI1 RHOU RORA CMKLR2 AKR1C3 ZNF441 UBE2W ARL5B ZNF571 NINJ1 CFAP44 DAAM1 ATM KRT15 ZNF709 DNAH1 GPR68 TRIL ATP7A MEGF9 C5AR1 DNAJB4 IL6R KLF15 SSX2IP FBXO32 SGO2 G2E3 SLC27A2 KANTR CDKN2C PDK4 ZBTB41 C5 CEP126 IFIT1 NPIPB9 INKA2 ZBTB16 DNAJC28 FGF1 TLK1 TBL1XR1 ANK3 KLHL15 TCF4 MLLT3 INTU CCDC126 GULP1 TMEM161B PLB1 CYP1B1 HSD17B11 TRPM7 ETAA1 PCYOX1 SERPINB13 MYSM1 ZNF420 AP5M1 PDCD4 GSDMB SESN1 CREG1 CYP1A1 RADX PTPN4 ZDHHC20 ERO1B CRYBG3 BLTP3B ANKRD36C CPAMD8 FAM228B RAB27B SLC9A9 DENND2A ZNF280D YPEL2 ATRX KLHL41 TMED7 ZNF43 ZNF738 ZSCAN31 DMXL2 MOB1B TMEM123 CHRM3 TSC22D3 WASHC4 ZNF345 SCPEP1 PLXDC2 AKAP7 THRB AGR2 GMFB GMCL1 C1QTNF5 RNF150 FIBIN ARB2A PLEKHF2 CD109 FGFR3 CEP44 MPP7 KLHDC1 ZNF214 SHOC2 COL6A6 SNX13 KLF9 VIPR1 PSAPL1 EPHB6 TRMT9B MIER1 ATP10A VPS37D FANCM CAMK4 ZNF680 PPP1R3C SAMD13 SSBP2 FAM13A NIPAL2 RAB30 MLXIPL AXIN2 GNA13 ARL6 DMRTA1 BFSP1 UGT1A7 SLC2A4 ZNF138 CNOT6L CSRNP3 IGIP ZNF10 ZNF461 RSAD2 TENT5A TWSG1 VAV3 ZNF780A PAIP2B SALL2 CCDC82 ERAP2 ADRA2B ZNF708 LAMP2 ZGRF1 CLEC2D FSD1L P2RX7 FRRS1 TLCD4 SCHIP1 LOX CUL5 FAM47E DNAJC27 USP37 CPD TFPI CPLANE1 MEIS1 NEURL1B BEND6 STOX1 PRIMA1 STOX2 ANKMY2 TGFB2 TSHZ2 AKAP9 CEP295 FILIP1L SORT1 AKAP19 GCLC ZNF546 USP2 MEF2A TBC1D32 POLI MGAT4A SYNE1 PRSS22 FAM161A ERV3-1 SNRNP48 ZNF148 ZDBF2 MPHOSPH9 ADAM22 CEP162 ZDHHC17 KLHL24 BRCA2 ZNF654 ARHGEF37 NR1D2 ZNF292 ST6GALNAC2 TMT1A HOOK1 ABCA5 LYST ANKRD49 GIMAP2 RBP1 CACNA1G KCNJ2 NXT2 C21orf91 COBLL1 ITGB3BP TRIM52 TRPV4 DCLRE1A LSM8 SCAI ECM2 LRRIQ1 ENPP5 UGGT2 PABIR3 MACROD2 TMCC2 ZNF879 NCOA2 TOP2A RASSF9 PPFIBP2 SERPINA3 EID3 TLR1 LCA5L TTC3 APCDD1 COPS2 TCEANC GBP1 ERMAP DSC2 MEIOC XRN1 STYX FNIP1 XNDC1N POT1 ELMOD2 RCOR3 TMEM178B MME ANKRD65 PIK3C2B CHD9 IGFBP5 CAMK2B MARCHF1 KPNA5 HOXD9 RNF152 ZDHHC11B ITFG1 RHOT1 ETFRF1 CASD1 FBLN2 PRSS12 ALDH3A1 RRM2B CCDC7 GADD45G MBNL2 TBC1D8B KRABD2 SLC7A11 ZNF273 CSPG4 ZNF107 PPM1L SLC30A2 PGAP1 MATN2 ARHGAP5 SYT12 CEP350 STXBP4 ZNF184 CDKN1C CTDSPL2 KCTD16 PIK3IP1 GP1BA PDGFC PIGK TBXAS1 SEMA3C SPACA6 ZNF91 SCN8A PTAR1 HSPA13 FZD10 ZNF774 ZBED8 CILK1 FRK LXN BCL2L11 RESF1 DNAJB14 KLHDC8B ZNF608 CLGN EDIL3 NRG4 RPS6KA5 PIK3R1 PTEN CASTOR1 DCUN1D1 ZC3H6 TP73 NKPD1 PUS10 TJP3 CPEB3 CLK4 FAABTP LFNG WNT5A TMTC3 FZD6 C1R SLC38A4 FAT2 HINT3 ALG10B GLCE EPS8 SNX16 CYRIA ASPM RNF128 TCP11L2 MANEA TMX3 PRTG NDUFA5 POGLUT3 PRR15L IFIT2 NMRK1 NUCB2 MTERF2 TEX9 CDKL3 DDX60 AMOT ARID5B WNT3A AKAP5 CYP39A1 ADD3 CREBRF VPS13A PKDREJ TIGD7 BMPR2 PALMD DBP TLR3 WDR72 LZTS1 LMO1 DLX3 RGMA BGN ZFP82 CGGBP1 ZNF225 ERBIN ZNF658 ZNF713 ZNF518A GHR SYCP2 GASK1B EEIG1 ITGA9 DMXL1 ULK1 IFIT3 STX17 NBEA OGN BCL11A HMMR NOTCH1 SCNN1B CDK19 APPBP2 KLHL4 TRPV6 ZNF84 RHBDL1 TMEM65 PDE5A STAG2 ZNF644 SCOC SYTL2 CD58 SYNM THAP2 IKZF2 PARP14 MYBL1 GNG2 CCDC144A DCP2 ADSS1 ZNF606 ZBTB33 SEL1L LCORL PPM1E NPNT PLCE1 SOS1 LYNX1 FSBP MAP2 KIAA0825 ZNF467 SLF2 CEL PCSK1 EXOC6 EPHX1 VAMP1 GPR155 TNFSF10 ZNF100 TRIQK SPEF2 CACNB4
Column: 41514_2025_259_MOESM4_ESM.xlsx-UP_stiff_vs_native-Unnamed_1

Genes (419): FSTL3 ZFP36L1 SPRR2D NAV3 AMIGO2 KLC3 FCRLB ALOX15B DHX34 PES1 UFSP1 HMGA2 SH2D2A F3 TGFA HOXC11 POLM JMJD4 HBA1 NTSR1 CARD11 CYP24A1 KRT6A GPRC5A BOP1 S100A16 FOSL1 CTU1 HGS GEMIN4 KLK10 EOMES NFKBIZ KRT75 MRGPRX3 HPDL NOP2 IL1B HS3ST3A1 TNFRSF10A RCN3 VEGFC RASD1 HBQ1 BMP2 CCN2 UPP1 PHLDA1 SNCB MRTO4 GJB5 DSCAM MMP3 KRT6B MYEOV TUBAL3 IKZF3 SPRR2A FOXQ1 POLR3H ISG20L2 PLXNA2 TYMP HSPA8 PMF1-BGLAP NCF2 EEF2KMT OR2W3 ACTL10 RRP7A RHEBL1 MDFI HS3ST3B1 MAP7D1 PRR5L ADRA1D EN2 C1QTNF1 PXN FZD9 DHRS2 GNA15 NRCAM CDYL2 DCTPP1 SMTN DUSP2 KLF16 P2RX5 SLC39A4 IFRD2 N4BP3 TCOF1 H2AC18 PTGES ADRA2C DDN LRRC3 RTN2 CAPN15 RRP12 PDLIM2 SERPINB8 CSF3 CDC20 EGR3 NAGS IL13RA2 SPRR1B NIPAL4 BCAR3 IRAK2 IGSF9B MYC SLC20A1 FAM20C WNT10B MED24 HIC1 DUSP6 TRABD2A NR1D1 PIK3AP1 BMP6 TBC1D30 PPRC1 HKDC1 DUSP5 XDH CCDC86 SACK1A HSPA6 HS3ST1 TTLL11 GJB3 BCL2L1 SLC19A1 MYBBP1A GOLGA7B COL13A1 PI3 PHC2 F8A3 HTR7 HES5 SCARF2 RHCG PLEKHN1 GAL PPAN FLNB SYT5 EHD1 CHST2 TMEM158 ATAD3B STEAP1 ZNRD2 MON1A TRMT61A NSUN5 FGF5 ROBO3 MAFF DKK1 SMOC1 ADAM19 KCNJ15 DLC1 QRFPR SH2D5 FSCN1 TGM1 LHX1 S100P PALM2AKAP2 CXCL1 PRSS3 H2AC16 INSC FAM131C RAB3IL1 RRP1 KCNJ12 IMP4 MGLL GJC2 SH2D3A CACNA1A MAPKAPK3 UTP4 URB2 MARCHF4 CRCT1 IFI6 PGBD5 CCDC9B CTXN1 TNFRSF6B POLR1G NOP56 BYSL YRDC IL1A HS3ST2 A2ML1 AEN PUS1 FOXF2 ORAI1 CARMIL2 GRK5 FARSA H3C12 SH3TC2 KANK4 FOXD1 LENG9 IFI27 LY6K CITED4 FST NDUFC2-KCTD14 CCDC85B SRM SPRY4 CAPN12 KRT81 NGF HK2 TICAM1 LRRC10B EPHA2 DNAAF19 CDC42EP2 ANGPTL4 EFR3B MICAL2 ZNF593 NOP16 KLF7 PREX1 SLAMF9 LAMC2 KBTBD11 DOK7 CORO1A ABHD11 RFTN1 IER2 LCE3D TMEM171 PRDM8 PLK3 CYP27B1 FJX1 ADM5 MRM1 ZBED2 SLX9 KIAA0040 DNMBP ASPNAT FNDC11 OSBP2 IL32 ZNF320 RRP9 PLCB2 VGF ARNT2 CXCL8 PTRH1 LHX5 HMOX2 CXCL2 HYI DHX37 POPDC3 S100A9 SHB CEACAM1 ADAM8 HAS3 MAP3K9 AOX1 ARMC6 ACTN1 ARHGDIA PHLDA2 FAM89A LOXL3 EPOP SEMA7A CDH11 YDJC FGFBP1 GPR3 ECM1 JUN DPH2 ELOVL1 GRWD1 GREM1 SDCBP2 GJB4 RBM19 INHBA ATAD3A LHX6 MESP1 PRDM12 PRR5 ID4 S100A8 MALL C11orf68 TNS4 KRT6C MYO7B TFAP4 DISP2 ALPP GPSM3 ANTXR2 FOXC2 ODC1 H3C4 DLX2 CSNK1E SPRYD3 MARS2 TNIP1 RAPGEF3 DOHH SERPINB2 STX1A PALD1 PLEK2 MARCKSL1 SLCO4A1 TOR4A IVL TNFRSF12A CTU2 TMEM92 SPRR2E CDA KLC2 ZNF696 MSX1 APBA2 CWH43 SPHK1 G0S2 DDX51 HBA2 ETV4 SOX9 LETM2 FZD8 DUSP7 ENTR1 IER3 TWIST2 HBB PPIF INSYN2B PYCR3 FCMR CASP14 GSDMA ZNHIT2 PNP SLC45A3 TMEM265 MFAP2 ETS1 TWNK PLAUR BDKRB1 NOL6 FAM174C PGF DMBT1 ID1 ASB1 LRWD1 CHD5 ROBO4 GRAMD1B PDCD2L CXCL3 TUBB3 SPRED3 RDH13 TNFAIP3 NOG THBS1 WDR4 DUSP4 NTMT1 DLL3 PTHLH NOC4L TGM2 MAFK HBEGF DLL4 GPAT3 APC2 PERM1 SNAI1 RRS1 RNASE7 SLPI EFHD2 KIAA1549L EEF1AKMT4
Column: 41514_2025_259_MOESM4_ESM.xlsx-DN_stiff_vs_native-Supplemantary_data_3_DEGs_in_Ctrl-acini_in_stiff-BM_versus_native-BM

Paper: PMC12318007 (part 1 of 2)
